Gene lists read by software from the paper's tables and supplementary files (Rummagene). Names were converted to human gene symbols, whatever the organism studied; row order is not kept.

Genes (10): APC, ARID1A, CDH1, ERBB2, KMT2D, KRAS, PIK3CA, RHOA, SMAD4, TP53
Column: CAS-115-1622-s001.docx-1-Targets

Paper: PMC11093190
